Paper: PMC12281655
Source: Rummagene, which extracts columns of genes from supplementary tables. Genes are given as human symbols even where the study used another organism, and not in the table's order.

Column: CPB-26-6-935_SD1.pdf-0-TF
Genes (18): KDM2A PGR BCL6B PCGF2 HOXD4 ZBTB21 YY1 GTF2I NFIB NR2F2 KMT2B ZNF207 MEOX2 HOXD8 WT1 TCF21 SALL1 DACH1

Column: CPB-26-6-935_SD1.pdf-1-SCX
Genes (57): LHX1 FLI1 FOXO1 SOX7 EBF3 HOXC6 HES1 CTCF ZNF75A SON ZNF384 TFAP2A SHOX2 GLI1 MSX1 CREBZF FOXP2 NFYA NFATC1 JUN ZNF888 AKAP8 AHR HOXD3 NR3C1 POU2F2 GABPA SP3 ZNF792 ZFP69B BCL11B HOXC4 ZNF655 KLF7 HOXA9 EN2 ZNF503 ZBTB2 PAX5 TFAP2C NFATC4 ZBED3 KDM5B BHLHE23 NFATC2 PAX8 SETBP1 ZBTB14 ZFX HOXC5 IRF4 TET1 ELF1 EBF2 TCF3 OSR2 ZNF395

Column: CPB-26-6-935_SD1.pdf-2-HOXB9
Genes (57): TBX4 FOXL2 HNF4A ZNF468 SP140L HOXB3 CDX2 ZBTB33 IKZF5 ZNF217 GATA3 SP8 STAT1 ZNF75D E2F1 BACH2 KLF11 POU3F1 GLYR1 TBX2 SOX13 PA2G4 IKZF3 HMX3 KLF4 STAT5A NFAT5 PAX9 HOXB4 SREBF2 HNF1B POU4F2 HOXB5 PAX6 RORA TCF7 HOXA6 HOXA1 KLF2 GLI2 KLF13 AR TEAD4 ONECUT2 SMAD3 TCF7L2 ZNF740 TCF4 STAT3 ZSCAN25 NR5A2 ZKSCAN8 ZNF783 MYC TGIF2 LHX9 FOXD3

Column: CPB-26-6-935_SD1.pdf-3-IKZF1
Genes (50): ZNF846 PIN1 FBXL19 LEF1 ESR2 TAL1 CEBPG ERG FOXD2 SALL2 ADNP MEIS1 GATA1 RXRA ZFAT GRHL2 ZNF697 DUX4 ZNF521 CASZ1 KDM2B EGR1 E2F4 DLX4 SALL4 MNT MITF CENPA HOXB1 BAZ2A FOXM1 SOX21 CREB1 NHLH1 ESRRB ELK4 EOMES FOXG1 HES3 TEAD2 EPAS1 ZIC2 PRDM1 BCL11A STAT6 RUNX1 ZNF263 ZNF248 E2F7 SP2

Column: CPB-26-6-935_SD1.pdf-4-HOXC13
Genes (61): NR1I2 TCF12 FOSB BATF ZNF24 SP4 IRF8 SNAPC4 DMRT1 TERF2 ZNF583 HMGA1 KLF1 ASCL1 DNTTIP1 HEY1 NR4A2 ZBTB7A ZNF514 JUND ZNF550 HOXA4 ARID3C MTF2 ZBTB1 PRDM12 PRDM6 NR2F6 BATF3 PRDM2 ZKSCAN4 NFIL3 TSHZ2 ZNF711 HMGA2 CEBPA LHX5 CREB3 HOXB8 ATF6 TIGD1 RFX1 ETS2 NFKB2 EGR2 PLAGL1 MAFF SREBF1 TBX21 RLF TLX1 GATA6 ETV6 SOX1 RAG1 ZNF175 TFDP1 PPARD MBD2 MBD4 EN1

Column: CPB-26-6-935_SD1.pdf-5-FEZF1
Genes (59): ZBED2 ZNF302 HEY2 ZNF534 HOXD9 ZNF597 BARHL2 ZNF598 ETV4 PRRX1 ESRRA RREB1 SOX11 HAND2 SOX18 CENPX ASH1L POU3F3 CREM CHCHD3 ZGPAT MBD6 STAT2 ZXDB HMGN3 ZNF2 NR4A1 CEBPZ POU4F1 ZNF318 DLX2 CTCFL ZNF319 PKNOX2 POU2F1 ZNF267 BNC1 VEZF1 TBX18 ASCL5 ZNF750 ZNF275 ARID5B ZBTB34 ZNF256 ZFY ZNF300 ZBTB32 RFX3 ZNF436 PRDM9 ZNF350 FOXP4 FOXL1 RELB ATF1 DMRTA2 GTF2IRD1 ZNF777

Column: CPB-26-6-935_SD1.pdf-6-ZNF525
Genes (5): ZEB2 FOXC2 ELF3 ZNF544 LMX1B

Column: CPB-26-6-935_SD1.pdf-7-PHOX2A
Genes (65): HNF1A SATB2 INSM2 ZNF157 PRDM14 YBX1 ZNF462 PRDM4 FOSL1 ZNF589 NFATC3 PAX1 TSHZ1 ZHX1 ELF5 ZBED5 MXI1 PLAGL2 SIX2 NEUROG1 SOX5 GFI1B ZNF596 DBX1 DMRT3 ZNF629 TFAP4 FOXQ1 KLF12 ZBTB6 NFIC ZNF223 FOS SP140 ADNP2 ZFHX3 HHEX SHOX ZNF202 ZBTB7C NEUROD2 THYN1 KMT2A JDP2 HIC2 ZNF232 EMX2 MBD3 ZNF90 NCOA1 FOXC1 HES7 NANOGP8 ZNF311 MAX TFEB IRF2 PITX2 ETV5 DMRTB1 ATF7 UNCX ZBTB24 FOXF1 TLX2

Column: CPB-26-6-935_SD1.pdf-8-HOXA7
Genes (8): ZNF160 FOXE1 ZNF641 ZNF850 TRAFD1 SMAD9 ZNF33B MYCL

Column: CPB-26-6-935_SD1.pdf-9-BARX2
Genes (35): ZKSCAN2 E2F6 JUNB BARX1 ZNF805 ZNF415 OTP PATZ1 ZNF212 FOXD4 SOX14 OTX2 CHAMP1 ZBTB3 FOXJ3 ZNF410 ZNF732 NR6A1 NR1H4 CSRNP1 BHLHE22 ASCL3 ZNF513 PBX4 TLX3 TFCP2 HOXC10 RARB NR4A3 NPAS2 ZNF804B HELT TBX1 SAFB ZNF92

Column: CPB-26-6-935_SD1.pdf-10-YBX3
Genes (71): MZF1 ZNF26 PLAG1 MIXL1 STAT4 ZNF432 ZNF417 ETV2 HIVEP1 SMYD3 POU3F4 LHX3 CREB3L1 THAP2 MLXIP SOX6 MAFK ZNF277 ZNF326 CXXC4 LIN28A ZNF568 LHX2 ZNF467 ZNF782 FOXK1 ZNF213 NAIF1 ZNF460 ZNF800 CDX4 FOXO6 ZNF35 CRX GBX1 SPIB FOXJ1 ZNF581 ZNF592 ZNF174 LEUTX TIGD2 ZNF214 ZFP28 ZNF491 MBD1 ST18 PITX3 ZNF558 TFE3 IRF5 NFIX REPIN1 BMAL2 SMAD5 ONECUT3 NFYB POGK ZNF266 SPEN IRF6 RFX2 ZNF426 ZNF648 TP73 ZNF674 ZSCAN4 ISL2 IRF9 ZNF165 ZNF80

Column: CPB-26-6-935_SD1.pdf-11-KLF10
Genes (47): ZNF276 RBPJL ZNF496 ZNF146 ZNF548 ZZZ3 FOXD4L4 JRK GCM2 CREB3L3 HOXA11 POU5F1B ZNF789 TERF1 CDC5L CDX1 NFE2L3 GTF3A NCOA2 FOXE3 ISL1 NR0B1 ZFPM1 MEOX1 ZFP37 ZFP3 ZNF101 GZF1 ZNF205 HOXA13 PHF21A ZNF483 GATAD2A ZNF761 WIZ ZBTB12 ZNF3 ZNF148 HMG20B XPA RORB DLX5 DOT1L ZNF254 ZNF385D THAP7 ZNF764

Column: CPB-26-6-935_SD1.pdf-12-HIF3A
Genes (15): ZSCAN5C POU2AF1 ZNF114 GPBP1 ZNF516 SOX12 KLF9 MAFA IKZF4 ZNF227 FOXS1 NOBOX MYRFL PHOX2B FOXD4L1

Column: CPB-26-6-935_SD1.pdf-13-NKX21
Genes (9): SAFB2 NEUROG3 GFI1 ELF4 TEAD1 ZSCAN30 HES5 ZNF282 ZNF19

Column: CPB-26-6-935_SD1.pdf-14-RAX
Genes (71): ZNF74 TBX5 PREB MYF5 KLF8 CLOCK ZSCAN10 ZNF549 GPBP1L1 SETDB2 FOXD1 ZNF554 ZNF425 ETV3 ASCL4 FOXJ2 SKOR1 TET2 ZNF124 IRF7 FOXB2 ZNF142 ZFP62 TGIF1 ATOH7 CGGBP1 MECOM ZNF22 ZNF224 ZNF391 ZNF790 NR1D2 ZFHX4 ZBTB38 ZNF510 HOXD1 ZFP92 ISX REL ATF5 ZNF416 MAFG ZNF486 EHF BSX E2F2 ZIM3 HOXB13 ZIC1 NME2 ZBTB8A TEAD3 ZNF562 ZNF341 TCF20 ZNF346 HEYL OLIG2 ZNF540 FOXA3 DMRT2 PRR12 ZNF671 ZC3H8 TFAP2D ZNF398 ZNF7 GSC2 RHOXF2 ZNF337 POU6F1

Column: CPB-26-6-935_SD1.pdf-15-TBX20
Genes (73): ZNF735 FOXB1 HMBOX1 ZNF451 MLXIPL ZNF442 TFDP3 MECP2 RHOXF1 RBAK SP110 ZNF646 GRHL1 CCDC17 ZNF189 ZNF667 DDIT3 HSFX2 SCAND3 DEAF1 ZNF804A ZNF449 HIVEP3 ZNF264 ZNF625 ZKSCAN7 HOXA10 SIX3 PROP1 SCMH1 ZNF765 ZNF821 TCF24 ZNF585A HOXC8 FERD3L ZNF766 ZNF860 ZNF57 MESP2 DBP MLX POU2F3 ZNF776 FOXI1 TAL2 ZNF281 REXO4 ZNF791 ZNF611 HDX ZSCAN9 ZNF20 LBX2 PTF1A THAP11 NR1I3 HSFY1 SNAI2 BPTF EVX1 ZSCAN21 SIX6 MXD1 VSX2 ARX LBX1 PURG E2F8 VAX1 HINFP ZNF343 ZNF331

Column: CPB-26-6-935_SD1.pdf-16-ZNF557
Genes (74): ZNF827 ZBTB7B VAX2 GMEB1 DMTF1 ZSCAN20 LTF ARNT2 KCMF1 NR2E3 SP9 ZFHX2 ZNF541 ZNF688 ESRRG ZBTB25 TCF15 ZNF692 ZNF816 ZNF660 TWIST1 SOX10 NR1H2 DMRTA1 ZNF665 ZNF543 NR2C1 TIGD3 DRAP1 L3MBTL1 PRDM15 ZNF441 ANKZF1 ZBTB35 ZNF785 ZHX3 TSC22D1 ZMAT4 ZNF676 MYNN HES2 ZNF662 ZNF230 ZBTB4 ZNF594 HOXA5 ZNF236 NRL ZNF70 THRB ZNF607 ZNF587B FOXI3 GTF2IRD2 CAMTA1 ZNF710 ZFP2 MGA ZSCAN22 ZNF8 NFX1 ZNF763 TRPS1 ZNF595 E4F1 ZNF83 ZNF841 AEBP2 NPAS4 ZNF681 NFE2L1 ZNF219 TIGD7 ZNF133

Column: CPB-26-6-935_SD1.pdf-17-ZNF778
Genes (73): ZNF280B TGIF2LX ZNF18 PAX7 NR5A1 ZNF284 GLIS2 THAP6 ASCL2 CREB3L2 SIM2 ZNF333 MSGN1 HLF ZNF473 GRHL3 OVOL1 GSX1 SALL3 PAX4 MBNL2 MTERF4 HOXC12 ZNF385C ZNF71 ZNF30 ZNF430 ZNF696 ZNF746 FOXI2 ZNF786 ZSCAN12 ZNF446 ZNF852 ZNF32 NANOGNB CXXC1 ZNF429 ZNF440 DMRTC2 FOXH1 ZBTB9 ZBTB26 ZNF420 ZNF787 BHLHE41 ZNF770 ZNF875 ZNF609 DLX6 ZNF600 ZNF362 MYT1L ZNF273 DLX1 ZSCAN16 HOMEZ ZSCAN31 ZBTB45 ZNF471 SNAPC2 NPAS3 ZBED11 ZNF354C ZNF813 ALX3 ZNF347 ZBTB22 ZMAT1 ZFP1 NOTO ZNF461 PRDM8

Column: CPB-26-6-935_SD1.pdf-18-ZNF200
Genes (72): SPZ1 ZNF134 ZSCAN1 TBX22 ZNF215 TMF1 ZIK1 ZNF511 ARID2 ZNF713 THRA MXD3 FIGLA HSF5 SOX3 DPF1 ZNF79 ZNF574 ZNF566 ZNF296 ZNF354A ZNF438 ZNF699 IRX6 ZNF579 ZNF773 ZFP69 CIC ZNF320 ZNF497 FOXN4 PRDM10 ZNF615 MSC OVOL3 ZNF575 THAP5 ZNF687 ATMIN ZNF41 ZNF620 ZNF573 ZUP1 LCORL DMBX1 ZNF844 ZNF404 MYT1 ZNF502 TBX6 ZNF385A TCF23 ZBED1 ETV7 RORC ZNF536 SIM1 ZNF891 ZNF689 RFX7 ZNF582 ZNF76 ZKSCAN3 FOXD4L6 ZNF135 ZBTB49 ZNF43 ZNF77 ZNF576 NR2E1 INSM1 ZNF512B

Column: CPB-26-6-935_SD1.pdf-19-ZBTB20
Genes (74): ZSCAN5B ZNF706 LHX8 ZNF585B ZNF197 ZNF784 ZNF644 DR1 ZNF780A SOX15 ZNF529 ZBTB48 ZXDC ZNF324 PPARA ZNF628 ZNF283 SPIC ZNF285 ZNF208 ZNF365 ZNF443 ZNF250 BAZ2B RHOXF2B ZNF184 ZFP42 ZNF843 ZNF616 ZNF493 ZNF195 ZNF93 DACH2 RFX8 CAMTA2 ZNF138 ZNF705B HESX1 ZNF610 ZFP14 FIZ1 ZNF329 DRGX ZNF771 ZSCAN29 ZNF564 THAP8 TEF CUX2 ZFP90 ZNF234 ZNF623 ZNF280A ZNF169 ZNF695 ZNF677 ZNF749 POU1F1 EVX2 FOXN1 ZNF518A ZNF823 RBSN SKOR2 KLF15 ZNF335 ESX1 ZNF445 ZNF84 ARID3B ZNF485 SPDEF ZNF678 ZNF385B

Column: CPB-26-6-935_SD1.pdf-20-ZNF500
Genes (74): ZNF225 ZNF507 ZNF439 ZNF37A ZNF99 ZNF257 ZNF98 GSX2 ZNF222 THAP3 ZNF556 ZNF547 ZNF286A SKIL ZNF518B ZNF407 ZNF619 ZNF560 ZNF431 EMX1 TCFL5 MYF6 ZNF865 ZNF10 ZNF419 ZNF707 ZNF577 ZNF44 ZNF726 PCGF6 ZNF653 ZSCAN18 ZSCAN5A ZNF772 BATF2 ZNF672 ZNF394 ZNF48 AIRE ZNF730 ZNF561 TBX19 ZNF519 ZNF669 TTF1 ZFP91 TBPL2 ZNF316 NR1D1 POU6F2 ZNF239 JRKL ZNF709 ZNF414 DPRX ZNF639 TFAP2E ZSCAN2 ZNF121 ZNF683 ZNF613 EBF4 CBLL2 ZNF454 CREB3L4 CXXC5 ZNF235 ZBTB17 ZNF714 YBX2 ZNF396 HSF2 ZBTB47 TBX10

Column: CPB-26-6-935_SD1.pdf-21-ZNF599
Genes (75): HMX1 ZNF383 FEZF2 AHCTF1 MTERF3 ZNF546 ZNF768 MEF2D PHF1 ZNF382 ZNF837 ZNF287 CPXCR1 NPAS1 CARF ZNF91 TBR1 AHDC1 GLIS1 ZFP57 ZNF728 ZNF555 FEV ZNF705G ZFP64 ZNF506 ZNF668 TIGD5 ZNF606 ZNF586 SP6 FOXD4L5 ZNF621 ZNF470 ZNF408 ZNF799 ZNF141 ZNF23 SEBOX VENTX ZNF501 ZNF226 ZNF630 MESP1 ZNF551 PRMT3 SNAPC5 ZNF729 ZSCAN26 MEIS3 SOHLH2 ZNF177 JAZF1 TFEC FOXO4 ZNF626 TFDP2 ZBTB18 POU5F2 KLF17 RFX6 ZNF132 ZNF675 ZNF268 ZFP82 ZNF571 RAX2 ZNF879 SGSM2 GMEB2 TBPL1 HES4 USF3 TPRX1 FOXR1

Column: CPB-26-6-935_SD1.pdf-22-ZNF474
Genes (73): ZNF484 ZBTB41 ZNF527 ZNF624 ZNF155 ZNF614 ZNF480 ZNF280C ARGFX THAP4 ZNF488 ZNF567 SLC2A4RG ZBTB37 KIN SOX30 GTF2IRD2B ZSCAN32 ZNF524 ZNF517 ZNF649 ZNF684 LCOR PEG3 ZNF528 SP7 ZNF112 ZKSCAN5 ZNF718 ZNF580 ZNF444 ZNF563 ZNF345 ZBTB44 ZNF627 ZNF775 TERB1 ZNF492 MTERF2 RXRB ZNF587 ZNF808 ZNF780B KLF16 ZNF836 ZNF81 ZGLP1 TGIF2LY ZNF260 ZNF572 ZIM2 ZNF418 ZNF708 ZSCAN23 ZBTB8B ZNF570 SOX8 ZNF721 ZNF253 ZNF705A MSANTD4 ZNF829 NFXL1 KAT7 ZNF552 GATA5 ZNF181 ZNF490 BBX ZNF526 ZNF747 ZNF680 ATF6B

Column: CPB-26-6-935_SD1.pdf-23-CREBL2
Genes (74): YY2 ZNF701 ZNF229 ZNF569 PHF20 ZBTB43 MTERF1 ZNF397 ZNF793 THAP9 TIGD6 ZNF28 ZNF530 ZNF578 KCNIP3 SKI HSF4 ZNF358 MKX PRRX2 ZNF428 ZNF233 ZNF367 ZNF334 ZNF322 ZNF14 OLIG1 ZNF182 ZNF835 ZNF107 ARHGAP35 ZNF140 ZNF705D FOXR2 CENPT OSR1 FLYWCH1 ZNF679 ZNF221 MYRF SCRT1 ZNF154 L3MBTL4 ZNF717 DUXA NEUROD6 TOPORS AEBP1 BHLHA9 ZNF845 ZNF880 ZNF830 ZNF716 ZNF700 LIN54 MSANTD1 ZNF17 PROX2 ZNF487 FAM170A ZNF69 SOHLH1 ZNF605 ZNF727 ZNF774 ZNF433 ZNF180 ZNF670 RBCK1 HES6 ZNF100 ZNF85 ZNF211 ZNF682

Column: CPB-26-6-935_SD1.pdf-23-ETS1_VEGFA
Genes (5): ETS1 NR2F2 EBF1 EFNB2 VEGFA

Column: CPB-26-6-935_SD1.pdf-24-ZNF479
Genes (17): NACC2 CC2D1A ZNF883 GLI4 MSANTD3 MYPOP ZNF814 L3MBTL3 ZNF853 ZNF33A TIGD4 ZNF469 CENPB DBX2 ZNF658 ZBED6 TWIST2
